Paper: PMC10172123
Gene lists read by software from the paper's tables and supplementary files (Rummagene). Names were converted to human gene symbols, whatever the organism studied; row order is not kept.

Column: 41586_2023_5896_MOESM4_ESM.xlsx-Supplementary_Table_16-Medically_Relevant_Protein_Coding_Gene
Caption: created a consistent set of deeply sequenced data types for every sample (Supplementary Table **1**)  Supplementary Tables 1–22 and their legends
Genes (34): TMEM231, UNC93A, MACROD2, NPHP1, CEL, HLA-A, CCL3L1, TUBA8, MICA, SIGLEC14, APOBEC3B, PGR, SNRPN, NAIP, CYP4F12, MUC1, MUC4, CYP2A6, SMN2, HLA-DRB1, PLA2G10, FCGR3B, HP, PRB1, CR1, NIPA1, UGT2B28, LPA, ZAN, P2RY8, CFHR4, EIF4E, HLA-DQA1, CCDC66

Column: 41586_2023_5896_MOESM4_ESM.xlsx-Supplementary_Table_21-Medically_Relevant_Protein_Coding_Gene
Caption: created a consistent set of deeply sequenced data types for every sample (Supplementary Table **1**)  Supplementary Tables 1–22 and their legends
Genes (428): RBM28, ST8SIA6, CBS, RABL6, TTBK2, MAN1B1, MAGT1, SATL1, GP1BA, GALNT9, NDST1, CSNK1D, RTN4R, PDSS2, FMN2, HLA-DQA1, ABCG2, C3, COL4A2, OR51A2, CUL4B, SLC22A9, GRIN2B, CELSR1, DDC, GDAP1, TPK1, FLI1, ZNF331, PEX26, TRPM7, UNC93A, GHR, GLUD1, SIRT3, RHOH, NTRK3, GLDC, F10, JPH3, GIPC3, GRHPR, TCF4, SAMHD1, GGCX, CAPN10, IL21R, ZMPSTE24, PMPCA, SHOX2, CLN8, CD81, DOCK8, UVSSA, CSF2RA, TTN, KMT2A, SLC67A1, CHD8, AGRN, ERCC3, PRKG2, P2RY8, MUC3A, TENM3, KRTAP1-1, FCGR3A, ESCO2, PRDM9, NUP155, GCNT2, FSCB, PLEC, HLA-DRB1, GRK1, SLC5A11, APOBEC3B, LPA, ZNF292, IDH3B, FOXK1, APOL3, CD36, SEMG1, DEAF1, CPAP, DIP2B, ITGB2, CYP4V2, KLK4, FBXO7, BBS5, PPP1R3A, NPHP4, HBA2, LPIN1, RSPO2, CNGB3, RTN2, GPT, TTC8, RPL24, EHMT1, DHTKD1, MLYCD, CRELD1, MUTYH, SRSF3, RIPOR2, XRCC2, RMI2, MTO1, HEXA, IGSF1, SIGLEC14, MYO7B, ADNP, TNXB, IMPG2, CTSC, EIF3E, CYBA, TAP2, ATXN3, PDPK1, GABRB3, NLRP2, RNASET2, RP1L1, EPM2A, OPRM1, COL18A1, MCEE, SV2B, DDX53, UGT2A1, MTUS1, CYP2A6, BSCL2, IDUA, NIPA1, CIZ1, ALS2, CTNNA2, SULT2A1, GABRA6, HCN1, FMR1, LAMB1, MLC1, HP, MUC7, FAM20C, ANKRD11, TTPA, GPR132, SLC22A2, NDUFA10, GAK, PAFAH1B1, ERMAP, RSPO4, TYMS, NDOR1, COL6A1, GSS, LSS, ATL1, ATXN1, CISD2, SGSH, WFDC1, FN3K, KLF4, SECISBP2, KCNIP4, TTLL11, RSPO1, ADH1B, BARD1, SRD5A2, HK1, CD247, TRIOBP, TULP3, EPS8L2, ZAN, SLC6A3, INF2, DRD4, ZNF213, CRTC3, FAM135B, PDE6B, MS4A1, HLA-A, ALG12, SEPTIN9, MGAT1, LRPPRC, FCGR3B, CYP2D6, OSBPL2, CTNND1, MUC5B, FLG, GOLGA3, SLC6A13, VPS13B, EIF4E, SLC28A2, PACS1, EXTL3, CHD4, STAT4, PLA2G10, TPH2, SUMF1, NAGPA, AGXT, ANO5, POU2AF1, PGR, HPS3, IGHMBP2, ATXN10, ETFB, ZCCHC8, JUP, TF, POLG, CORIN, TUBA8, NRG3, GPIHBP1, CRKL, DUX4, GAD2, CACNB4, NUTM2B, KCNMB1, SLC37A4, XIAP, TRIB3, SLIT3, ALG5, POFUT2, FBXO10, SNTG2, CYB5R3, MYBPC1, TRAPPC10, CCL3L1, ERC1, PASK, TRMU, NPHP1, NEIL2, CHRNA4, MPLKIP, EARS2, ADAM10, SPG7, JUN, PPP2R2C, C7, KAT6A, SULT1C4, SKI, UBE3B, GATA5, CES1, TUBB3, NACA, DMPK, RNF139, PIP5K1C, PCDHA10, SPTB, GJB1, FHL1, LRPAP1, INPP5E, NAIP, LCE3B, KCNJ6, SCARB1, WNK2, CFD, CHSY3, CCDC66, TFPI, ARMS2, IL7R, DSPP, ANGPTL4, RNF212, HYAL1, GPSM2, ATP13A4, PIGN, UGT2B28, CD55, MUC4, KANK1, XYLT1, EVC, SH3TC2, TCTN1, ADGRV1, TPM3, PEX1, PNKP, NR3C1, CLCNKB, FTCD, CEL, NHEJ1, PRB1, OR4F5, ADK, TMEM231, STMN1, PACRG, KYNU, TERT, HLA-DQB1, NDUFS8, MED13L, CBFA2T3, ETFA, CCDC40, RFWD3, FECH, TMC6, INSL6, DNAJB6, PRKG1, RNF168, ATP6V0A2, SMN2, SEC23A, CYP4F12, WRN, NRXN3, SCN9A, TRPM4, MED25, HYLS1, MYT1L, STS, CLCN7, USP15, CSAG1, CHMP1A, CFHR4, TACR3, TBX21, USP6, TRAF6, GSTM1, EFHC1, SLC25A19, HGSNAT, DYSF, D2HGDH, FMO5, RORA, SNIP1, MUC16, AFG2A, IFITM3, MAD1L1, IRF1, ARSB, RPGRIP1L, RNF213, CDH15, CDC42, FKBP14, GYPC, RIMS1, GNB4, CSMD1, HNF1B, FCN3, GGH, SPATA45, CYP3A5, RUNX1T1, ACAD8, CR1, GNB5, ESR1, PRG4, IGF2R, MICA, TSHR, SLC22A12, BMPR1A, ADARB1, NEB, MYL3, FEM1A, MUC1, STOX1, PRKACA, SPTLC2, SLC6A19, UBE3C, KRT10, WDR72, EIF4A2, SNX29, KCNQ2, DPCD, ABO, SNRPN, GRM5, FGFRL1, MC1R, ACAN, ACE, VPS53, RGMA, APOC2, MAP2K7, MACROD2
